Paper: PMC7131892 (part 95 of 222)
Gene lists read by software from the paper's tables and supplementary files (Rummagene). Names were converted to human gene symbols, whatever the organism studied; row order is not kept.

Column: NIHMS1554664-supplement-Sup_DataSet_4.xlsx-GO_BD_FB-Unnamed_288
Genes (8): ATXN2, F2RL1, GABARAP, MYO1D, PRF1, PTPRJ, SIGMAR1, SPC25

Column: NIHMS1554664-supplement-Sup_DataSet_4.xlsx-GO_BD_FB-Unnamed_289
Genes (8): CDH2, GSN, LAMTOR1, OXTR, PFN4, SPINK1, TRIM36, TRIM71

Column: NIHMS1554664-supplement-Sup_DataSet_4.xlsx-GO_BD_FB-Unnamed_290
Genes (8): AKAP13, ALAD, CARTPT, CDK5R1, CETN3, DIO2, DSN1, NLRP10

Column: NIHMS1554664-supplement-Sup_DataSet_4.xlsx-GO_BD_FB-Unnamed_291
Genes (8): ADIRF, ALDOA, ANG, FABP5, HNRNPU, MTSS1, NPLOC4, PAWR

Column: NIHMS1554664-supplement-Sup_DataSet_4.xlsx-GO_BD_FB-Unnamed_292
Genes (8): CPEB1, EXOC7, FLII, GSTO1, IL18, KRT19, RANBP2, SHH

Column: NIHMS1554664-supplement-Sup_DataSet_4.xlsx-GO_BD_FB-Unnamed_293
Genes (8): DHFR, DNAAF1, LURAP1, MYOZ1, NDUFC2, NOS3, RGS10, RNASE10

Column: NIHMS1554664-supplement-Sup_DataSet_4.xlsx-GO_BD_FB-Unnamed_294
Genes (8): ADAM8, CAPZA3, CDK5, GLYAT, PATL2, PLCB1, TLN2, WNT3A

Column: NIHMS1554664-supplement-Sup_DataSet_4.xlsx-GO_BD_FB-Unnamed_295
Genes (8): ANXA2, CCSAP, EIF4EBP3, GEM, LPCAT1, PPP1R42, RPS3, SYNPO

Column: NIHMS1554664-supplement-Sup_DataSet_4.xlsx-GO_BD_FB-Unnamed_296
Genes (8): ARF6, C8orf88, DRD2, ENPP3, GNG12, PLEC, PTGDR2, SKA1

Column: NIHMS1554664-supplement-Sup_DataSet_4.xlsx-GO_BD_FB-Unnamed_297
Genes (8): EIF5AL1, IGSF22, PACSIN3, PTPRN2, RND1, SLC16A1, SLC22A8, TBK1

Column: NIHMS1554664-supplement-Sup_DataSet_4.xlsx-GO_BD_FB-Unnamed_298
Genes (8): CORO1B, LRGUK, MPV17L2, NEB, PI4K2A, PRKCB, SCN2B, TMPRSS2

Column: NIHMS1554664-supplement-Sup_DataSet_4.xlsx-GO_BD_FB-Unnamed_299
Genes (8): CCT8, CFL1, CTNNA3, LSM14A, LYPD1, RRAD, SPAG17, STING1

Column: NIHMS1554664-supplement-Sup_DataSet_4.xlsx-GO_BD_FB-Unnamed_300
Genes (7): ABLIM3, CHRFAM7A, CIB1, FHL3, FMN2, FOXO1, PRG3

Column: NIHMS1554664-supplement-Sup_DataSet_4.xlsx-GO_BD_FB-Unnamed_301
Genes (7): ACAA2, CDA, PEAK1, SASS6, SIGIRR, SLC7A11, SMTN

Column: NIHMS1554664-supplement-Sup_DataSet_4.xlsx-GO_BD_FB-Unnamed_302
Genes (7): EPS8, FCER1G, HYDIN, IFITM2, JUP, PRRT2, SPATA32

Column: NIHMS1554664-supplement-Sup_DataSet_4.xlsx-GO_BD_FB-Unnamed_303
Genes (7): ABR, DRD3, DYRK1A, FMNL1, HAP1, MIDN, PRKN

Column: NIHMS1554664-supplement-Sup_DataSet_4.xlsx-GO_BD_FB-Unnamed_304
Genes (7): ADSS1, ATAD3B, CACNB3, DRC1, IFNLR1, PTH, SPTBN2

Column: NIHMS1554664-supplement-Sup_DataSet_4.xlsx-GO_BD_FB-Unnamed_305
Genes (7): ABRA, CCIN, DNAH3, NLRP7, PDXK, RANBP2, SP1

Column: NIHMS1554664-supplement-Sup_DataSet_4.xlsx-GO_BD_FB-Unnamed_306
Genes (7): CD300A, CSTB, FBXW5, MRTFB, MYO1H, NR4A2, P4HB

Column: NIHMS1554664-supplement-Sup_DataSet_4.xlsx-GO_BD_FB-Unnamed_307
Genes (7): IFIT1, IMPACT, ITGB2, LMBRD1, NF2, SH3PXD2B, SON

Column: NIHMS1554664-supplement-Sup_DataSet_4.xlsx-GO_BD_FB-Unnamed_308
Genes (7): FSCN2, IFITM1, KCNMA1, MSRA, NBEAL2, PKIG, STARD9

Column: NIHMS1554664-supplement-Sup_DataSet_4.xlsx-GO_BD_FB-Unnamed_309
Genes (7): BAIAP2, HK3, HYAL3, MAPK13, MAPT, STXBP6, TPPP3

Column: NIHMS1554664-supplement-Sup_DataSet_4.xlsx-GO_BD_FB-Unnamed_310
Genes (7): ESPN, ISG15, LGALS9, PSMC2, RSPH1, SLC6A1, YES1

Column: NIHMS1554664-supplement-Sup_DataSet_4.xlsx-GO_BD_FB-Unnamed_311
Genes (7): AGL, IRS1, MYO1D, PCNT, PLSCR1, PRXL2C, SHTN1

Column: NIHMS1554664-supplement-Sup_DataSet_4.xlsx-GO_BD_FB-Unnamed_312
Genes (7): ARPC5, CFAP157, FANCC, KLHL17, PCSK9, PFN4, ZP3

Column: NIHMS1554664-supplement-Sup_DataSet_4.xlsx-GO_BD_FB-Unnamed_313
Genes (7): BRSK1, IFNA2, KCNAB1, MYOZ1, NCSTN, PPP1R9A, TMEM201

Column: NIHMS1554664-supplement-Sup_DataSet_4.xlsx-GO_BD_FB-Unnamed_314
Genes (7): ASTL, CAPZA3, FCGR3B, LRRK2, P2RY12, PPP1R15B, TAOK1

Column: NIHMS1554664-supplement-Sup_DataSet_4.xlsx-GO_BD_FB-Unnamed_315
Genes (7): IGSF22, LMNA, P2RY1, PIGR, PINK1, PPIA, S100A4

Column: NIHMS1554664-supplement-Sup_DataSet_4.xlsx-GO_BD_FB-Unnamed_316
Genes (7): ACTC1, CD55, CDC42EP4, CTSS, EVL, KASH5, SLN

Column: NIHMS1554664-supplement-Sup_DataSet_4.xlsx-GO_BD_FB-Unnamed_317
Genes (7): CACNA1H, CALM3, MYL11, MYO18A, RACGAP1, S100A11, TCAF2

Column: NIHMS1554664-supplement-Sup_DataSet_4.xlsx-GO_BD_FB-Unnamed_318
Genes (7): ADAMTS13, CCDC78, PFN3, S100A9, SLC30A1, USH1G, ZNF502

Column: NIHMS1554664-supplement-Sup_DataSet_4.xlsx-GO_BD_FB-Unnamed_319
Genes (7): CCNF, CHRNB2, MYO6, MZB1, NEB, S100A12, SPINK14

Column: NIHMS1554664-supplement-Sup_DataSet_4.xlsx-GO_BD_FB-Unnamed_320
Genes (7): CXCR1, CYGB, FHL3, MRTFA, MVB12B, PRKAA2, SLC26A5

Column: NIHMS1554664-supplement-Sup_DataSet_4.xlsx-GO_BD_FB-Unnamed_321
Genes (7): ADA, DISC1, NFASC, RFLNB, SVIL, TRH, VCAM1

Column: NIHMS1554664-supplement-Sup_DataSet_4.xlsx-GO_BD_FB-Unnamed_322
Genes (7): IFNL3, KLHL27, MNDA, MSX1, PKIA, SMTN, TRIM46

Column: NIHMS1554664-supplement-Sup_DataSet_4.xlsx-GO_BD_FB-Unnamed_323
Genes (7): CLASP2, CLDN5, MIB2, PCBP2, PRKCE, PSMD6, S100A9

Column: NIHMS1554664-supplement-Sup_DataSet_4.xlsx-GO_BD_FB-Unnamed_324
Genes (7): IL27, JAGN1, MYO5A, NPPC, POU6F1, PTX3, SPICE1

Column: NIHMS1554664-supplement-Sup_DataSet_4.xlsx-GO_BD_FB-Unnamed_325
Genes (7): ADARB1, ATXN7, DNASE1L3, GABRB1, KNTC1, PTGER4, SPTAN1

Column: NIHMS1554664-supplement-Sup_DataSet_4.xlsx-GO_BD_FB-Unnamed_326
Genes (7): BCL2, CFAP100, CLDN1, ELANE, MYO1C, PPBP, SEPTIN9

Column: NIHMS1554664-supplement-Sup_DataSet_4.xlsx-GO_BD_FB-Unnamed_327
Genes (7): ANKZF1, BPIFA1, CXCL1, NRAP, RAB33B, SPRY1, ZNF74

Column: NIHMS1554664-supplement-Sup_DataSet_4.xlsx-GO_BD_FB-Unnamed_328
Genes (7): FABP1, GYG1, MYL4, OXSR1, POC1A, ROR1, YTHDF2

Column: NIHMS1554664-supplement-Sup_DataSet_4.xlsx-GO_BD_FB-Unnamed_329
Genes (7): CCIN, COMMD1, MAP9, NKX6-1, PRKCD, TPM2, UNC13B

Column: NIHMS1554664-supplement-Sup_DataSet_4.xlsx-GO_BD_FB-Unnamed_330
Genes (7): ALB, GPATCH3, MSRB1, NF2, RANBP3L, S100P, SNX33

Column: NIHMS1554664-supplement-Sup_DataSet_4.xlsx-GO_BD_FB-Unnamed_331
Genes (7): APEH, CD34, CHMP4C, CNOT7, FSCN2, LRRC10, ZC3H12A

Column: NIHMS1554664-supplement-Sup_DataSet_4.xlsx-GO_BD_FB-Unnamed_332
Genes (7): CAPZA2, DNAAF5, F2RL1, IFT54, PRKCD, RINL, TLR6

Column: NIHMS1554664-supplement-Sup_DataSet_4.xlsx-GO_BD_FB-Unnamed_333
Genes (7): BTBD17, FABP5, H1-0, HPGD, INF2, LEP, SUN1

Column: NIHMS1554664-supplement-Sup_DataSet_4.xlsx-GO_BD_FB-Unnamed_334
Genes (7): BRI3, CARD16, CDK5, CNIH2, GPX8, MYL6B, PHACTR4

Column: NIHMS1554664-supplement-Sup_DataSet_4.xlsx-GO_BD_FB-Unnamed_335
Genes (7): ARHGAP1, CASP3, CTSB, MYO18A, SPINK9, SPIRE2, TMEM67

Column: NIHMS1554664-supplement-Sup_DataSet_4.xlsx-GO_BD_FB-Unnamed_336
Genes (7): DEFA4, MCTP1, MYO6, NOS3, STK38L, TRIM13, WASHC5

Column: NIHMS1554664-supplement-Sup_DataSet_4.xlsx-GO_BD_FB-Unnamed_337
Genes (7): CA3, DAPK1, DEUP1, DNASE1, KCNE3, KRT6A, SYK

Column: NIHMS1554664-supplement-Sup_DataSet_4.xlsx-GO_BD_FB-Unnamed_338
Genes (7): ANG, HGSNAT, PDLIM7, SKA3, TP53INP1, TRIM59, UCP2

Column: NIHMS1554664-supplement-Sup_DataSet_4.xlsx-GO_BD_FB-Unnamed_339
Genes (7): CIDEA, DNAAF2, FXN, MYBPHL, SRC, VCP, WEE2

Column: NIHMS1554664-supplement-Sup_DataSet_4.xlsx-GO_BD_FB-Unnamed_340
Genes (7): ABRAXAS2, ARPC1A, BOK, CLDN3, PSMC3, SPINK13, SVIL

Column: NIHMS1554664-supplement-Sup_DataSet_4.xlsx-GO_BD_FB-Unnamed_341
Genes (7): CCT2, CEP295, DEFB114, KLHL27, MICAL3, SLC18A2, USP17L2

Column: NIHMS1554664-supplement-Sup_DataSet_4.xlsx-GO_BD_FB-Unnamed_342
Genes (7): CEP57, CLEC4D, GPR35, MYO5A, PRDX3, SPINK8, TWF2

Column: NIHMS1554664-supplement-Sup_DataSet_4.xlsx-GO_BD_FB-Unnamed_343
Genes (7): FMN1, KCNC2, PTPN11, SERPINB12, SPTAN1, TMEM250, WEE1

Column: NIHMS1554664-supplement-Sup_DataSet_4.xlsx-GO_BD_FB-Unnamed_344
Genes (7): ABTB2, APOBEC3G, B2M, CORO7, HDGFL3, MYO1C, SSC5D

Column: NIHMS1554664-supplement-Sup_DataSet_4.xlsx-GO_BD_FB-Unnamed_345
Genes (7): ANPEP, CCDC68, LILRA2, MAPK7, MYH4, MYL4, OAZ2

Column: NIHMS1554664-supplement-Sup_DataSet_4.xlsx-GO_BD_FB-Unnamed_346
Genes (7): HTR3A, KCNE1, MIF, MYO15B, NDEL1, RAB4B, TPM2

Column: NIHMS1554664-supplement-Sup_DataSet_4.xlsx-GO_BD_FB-Unnamed_347
Genes (6): APOBEC3D, ARC, BMERB1, LAIR1, STAT6, YOD1

Column: NIHMS1554664-supplement-Sup_DataSet_4.xlsx-GO_BD_FB-Unnamed_348
Genes (6): APOBEC3C, EEF2, ENDOG, MSRB1, OXTR, PCLAF

Column: NIHMS1554664-supplement-Sup_DataSet_4.xlsx-GO_BD_FB-Unnamed_349
Genes (6): CDC42BPB, CRK, HS3ST5, KRT1, OR56A1, PLK1

Column: NIHMS1554664-supplement-Sup_DataSet_4.xlsx-GO_BD_FB-Unnamed_350
Genes (5): ADIPOQ, CAPZA2, CD300A, LOXHD1, MAP1A

Column: NIHMS1554664-supplement-Sup_DataSet_4.xlsx-GO_BD_FB-Unnamed_351
Genes (5): DCTN1, F2R, GHDC, GOLGA2, LPO

Column: NIHMS1554664-supplement-Sup_DataSet_4.xlsx-GO_BD_FB-Unnamed_352
Genes (5): DNAAF19, FTH1, GPX4, STK38L, UTS2R

Column: NIHMS1554664-supplement-Sup_DataSet_4.xlsx-GO_BD_FB-Unnamed_353
Genes (5): AXL, KATNAL2, OR5T1, PAFAH1B2, TAX1BP3

Column: NIHMS1554664-supplement-Sup_DataSet_4.xlsx-GO_BD_FB-Unnamed_354
Genes (5): EEF2, MYL5, NCKAP5L, NEUROG1, RAB31

Column: NIHMS1554664-supplement-Sup_DataSet_4.xlsx-GO_BD_FB-Unnamed_355
Genes (5): DNAAF3, IDH2, MYBPHL, NXN, RAB24

Column: NIHMS1554664-supplement-Sup_DataSet_4.xlsx-GO_BD_FB-Unnamed_356
Genes (5): ARPC1A, CAV3, CDK2AP2, PGM2, PRDX2

Column: NIHMS1554664-supplement-Sup_DataSet_4.xlsx-GO_BD_FB-Unnamed_357
Genes (5): ABAT, C2CD3, FMN1, RNASE2, TXNDC2

Column: NIHMS1554664-supplement-Sup_DataSet_4.xlsx-GO_BD_FB-Unnamed_358
Genes (5): CTNNB1, GAS6, MYZAP, RNASE3, STAT3

Column: NIHMS1554664-supplement-Sup_DataSet_4.xlsx-GO_BD_FB-Unnamed_360
Genes (5): BMP8A, CCDC88B, CXCL8, DYNLL2, IL13

Column: NIHMS1554664-supplement-Sup_DataSet_4.xlsx-GO_BD_FB-Unnamed_361
Genes (5): ADRA2C, AGPAT2, HOOK3, MYH4, SCN9A

Column: NIHMS1554664-supplement-Sup_DataSet_4.xlsx-GO_BD_FB-Unnamed_362
Genes (5): DRD5, ITGAM, MTCL1, MYO15B, PRKD1

Column: NIHMS1554664-supplement-Sup_DataSet_4.xlsx-GO_BD_AB-intersection
Genes (189): ABCB4, ABCC8, ABHD5, AGK, AGO1, AK2, AKAP8L, ALS2, ANKIB1, AOC1, AP2B1, AP3D1, APOA5, APOH, AQP6, ARF5, ARHGAP33, ARHGAP44, ATP13A1, ATP1A2, ATP6V0A1, BAD, BRCA1, CACNA1I, CACNG3, CALCR, CAMK1G, CAMK2B, CDC42, CDK11A, CDKL3, CEACAM1, CEACAM7, CENPQ, CENPT, CFTR, CHDH, CHRNA3, CLCN6, COX6A1, CPS1, CROCC, CRTC1, CSDE1, CSK, CST4, CUL3, CX3CL1, CYBA, CYP26B1, CYP51A1, DDX20, DHX33, DPEP1, DRD4, DTNBP1, DVL2, DYNLL1, EHD3, ELAC2, ENPP4, ERP44, EXTL3, FGR, FKBP3, FKBP4, FUCA2, FYN, GABRA1, GAL, GCLC, GDE1, GLI3, GLT8D1, GSK3B, HECW1, HIPK2, HNRNPC, HOXA11, HSPA5, HSPB6, IFT80, IL12RB1, ILF3, ITCH, ITGA3, ITGA6, ITIH4, JAK2, KCNG1, KDM1A, KDM2B, KIF22, KMT2C, KMT2E, KRIT1, LARS2, LASP1, LIG3, LTF, LUC7L, LYZ, M6PR, MAD1L1, MAPK1, MARK2, MAVS, MBTD1, MCUB, MED24, MGST1, MRE11, MTMR7, MYH7B, MYOM2, NCAPD2, NDUFAB1, NEDD4, NFYA, NME1-NME2, NOS2, NR1H3, OSBPL7, PABPC4, PAF1, PAFAH1B1, PAX6, PDK2, PHF20, PHLPP2, PHPT1, PKD1, PPARGC1A, PPM1F, PPP5C, PRKAR2B, PRKCZ, PRORP, PSMB1, PSME4, PTBP1, RAD51, RAD52, RALA, RBL1, REEP1, RHOA, RNF216, RPGRIP1L, RPS6KA2, RTN4R, SARM1, SCARB1, SCIN, SCMH1, SEMA3F, SENP1, SLC22A16, SLC25A13, SLC25A17, SLC4A1, SNAI2, SNTA1, SNX1, SNX19, SNX3, SPAST, STAB1, STAU2, SYPL1, SYT7, TAC1, TF, TFPI, TMEM161A, TNK2, TSG101, TTC19, UBR2, UPF1, UQCRC1, USP2, VPS41, VPS50, XYLT2, ZC3H3, ZDHHC6, ZDHHC8, ZMYND11

Column: NIHMS1554664-supplement-Sup_DataSet_4.xlsx-GO_BD_AB-Unnamed_10
Genes (237): ABCC8, ACACB, ACHE, ACTN2, ADGRA2, ADIPOR2, AGO1, AK2, AKAP8L, ALKBH1, ALMS1, ALOX5, ALS2, ANK1, ANLN, AP1B1, APOA1, APOA5, APOBEC3H, APOC3, APOH, AQP8, ARHGAP33, ARHGAP44, ATP1A2, ATP6V0A1, BAD, BAIAP2L1, BAZ2A, BCL3, BMPR1A, BRCA1, BRD1, CACNA1C, CACNA1G, CACNG3, CAD, CAMK1G, CAMK2B, CAMSAP3, CASQ2, CCL26, CD4, CD40, CD79B, CD9, CDC27, CDC42, CDH3, CDK6, CDKL3, CEACAM1, CENPQ, CFLAR, CHMP2A, CLTCL1, COX15, CPS1, CREBBP, CRLF1, CRY2, CST3, CTCF, CTNS, CUBN, CUL3, CX3CL1, CYP26B1, DDX11, DHX33, DNAH1, DNM1L, DNM2, DPEP1, DRD4, DVL2, EDEM2, EIF2AK2, EP300, ERI1, EZR, FBXO5, FKBP4, FKBP8, FYN, GABRA4, GCKR, GCLC, GGCT, GNAI3, GNAT1, GNB1, GOPC, HDAC5, HDAC7, HIF1A, HNF4A, HNRNPC, HPS4, HSPA5, ICA1, IFT27, IFT57, IGF1, INPP4A, IRF3, ISL1, ITCH, ITGA3, ITIH1, KAT6A, KCNC1, KCNG1, KCNQ1, KCNS1, KDM1A, KDM2B, KDM7A, KEAP1, KIF1B, KIF22, KIF9, KITLG, KMT2E, LARS2, LASP1, LIG3, LYZL1, MACF1, MAPK1, MARK2, MATK, MDH1, ME1, MED17, MED24, MLH1, MMP25, MNAT1, MPO, MRE11, MSH4, MVP, MYCBP2, MYLIP, NAALAD2, NEDD4, NEFH, NGEF, NME1-NME2, NOS2, NPC1L1, NR1H4, P2RX7, PAX6, PAX7, PDGFB, PDK2, PDK4, PGLYRP1, PHF23, PHF7, PKD1, PKM, PLEKHG6, PLEKHO1, PLXND1, PNN, PNPLA6, POLDIP2, POP4, PPARGC1A, PPP5C, PRKAR2B, PTPRN, RAB10, RAD51, RALA, RANBP9, RHOA, RIPOR1, RNASET2, RPGRIP1L, RPS6KA2, RRM2B, RTN4R, SAMD4A, SARM1, SARS1, SEMA3G, SETD1A, SETD6, SEZ6, SGCA, SIRT1, SLC11A1, SLC12A2, SLC25A13, SLC44A1, SLC46A1, SLC4A7, SLC4A8, SMAD7, SMPD3, SOAT1, SPAG9, SPAST, STAP1, STARD3NL, SUPT16H, SYT4, SYT7, TACR2, TFAP2B, TMEM161A, TNPO1, TP63, TRIM28, TRNT1, TSC2, TXK, UBE2D1, UBE3C, UBR2, UPF1, UQCRC1, USH2A, VCL, VPS41, VRK1, WDR62, WIPI1, YBX3, YTHDC1, ZBTB16, ZC3H3, ZMYND10

Column: NIHMS1554664-supplement-Sup_DataSet_4.xlsx-GO_BD_AB-Unnamed_11
Genes (261): ACD, ACHE, ACSM3, ADCY2, AGPS, AHCY, ALAS1, AMN, ANP32B, AP3D1, APOA1, APOC3, APOL5, ARHGAP33, ARHGAP44, ARID4B, ASH1L, ATG16L1, ATP1A2, ATXN1, AXIN1, BAD, BAG4, BBS7, BLOC1S6, CA11, CACNA1G, CAPN1, CASQ1, CCDC88C, CD38, CDC27, CDK6, CDKL3, CFLAR, CHMP2A, CHRNA3, CLTCL1, COX15, COX5B, CPS1, CREBBP, CROT, CTCF, CTNNA1, CTNS, CTSA, CX3CL1, CYBA, CYP26B1, CYTH3, DBF4, DBNDD1, DDX20, DDX59, DGAT2, DHODH, DNM2, DPEP1, DRD4, DROSHA, DUSP3, DVL2, DYNLL1, EDC4, EDEM2, EEA1, EED, EGLN1, EHD3, ERP44, ETS2, EXOSC7, F7, FAF2, FARP2, FCER2, FCGR1A, FGF21, FHOD1, FKBP14, FKBP4, FKBP8, FMO3, FRYL, FSCN1, FYN, GABRG2, GAL, GCFC2, GCK, GDPD3, GIPR, GLI3, GNAI3, GOLGA4, GOPC, GPRC5A, GRAP2, GRB10, GRM1, GSK3B, GSS, GUCA1A, HDAC4, HIF1A, HIPK2, HOMER3, HSPA5, HYAL2, IFT52, IGF1, IL2, INPP5K, IRAK3, ISL1, ITCH, ITGA3, ITIH4, KARS1, KCNC1, KDM1A, KDM4A, KIF22, KITLG, KLHL42, KMT2E, KNL1, LETMD1, LHX5, LMO7, LTF, LYG1, MAP3K9, MAP4, MAPK1, MAPK3, MARK4, MATR3, MAU2, MED24, MGST1, MLH1, MORC1, MPO, MYBPC2, MYOD1, MZF1, NAV3, NBN, NCAN, NCDN, NDST1, NDUFS1, NEDD4, NEK6, NISCH, NME1-NME2, NME5, NR1H3, NR1H4, NT5C2, NTHL1, NUCB2, NUP93, OASL, OSBPL3, OSBPL7, PAFAH1B1, PCSK5, PDCD10, PDGFB, PDK2, PFN2, PHF23, PIAS1, PIGU, PITX3, PLAUR, PLCL1, PML, PNKP, POU1F1, PPARGC1A, PPM1F, PPP1R12A, PPP5C, PRKAR2B, PRPF6, PSEN1, PSMC4, PTGES3, PTPN22, RAB18, RABGAP1, RANBP3, RGCC, RHOA, RHOBTB2, RNASEL, RNASET2, RPGRIP1, RPL19, RSF1, RTN4R, SARS1, SCIN, SEMA3G, SEMG2, SF3A1, SH3RF2, SH3YL1, SIRT1, SLC12A4, SLC34A1, SLC3A2, SLC4A11, SLC4A7, SLC4A8, SLC7A8, SMG6, SNRPA, SOX6, SPAG4, SPAG9, SPAST, SRRT, SSPN, STRAP, SUPT16H, SYT13, SYT7, TAC1, TACR2, TAF2, TAS2R8, TAX1BP1, TBXA2R, TIMM9, TIPIN, TNRC6B, TP53BP1, TP63, TRAF4, TSG101, TUBA1B, TYRO3, UBE2K, UBR2, UQCRC1, UTP18, VCL, WAPL, WFDC2, WIPI1, YTHDC2, YWHAE, ZMYND10, ZMYND11, ZMYND8, ZNF516

Column: NIHMS1554664-supplement-Sup_DataSet_4.xlsx-GO_BD_AB-Unnamed_12
Genes (263): AARS1, ABCB4, ABCC8, ACD, ACHE, ADAR, AGK, AGO3, AK3, AKAP8, ALKBH8, AMN, ANLN, AP2B1, AP2S1, APOA1, APOE, AQP10, ARHGAP44, ATP1A2, ATP1B3, ATP6V1H, BAG4, BAG5, BMP6, BMPR1A, BRCA1, BTAF1, CACNA1C, CACNA2D2, CAD, CAMK2G, CAPN3, CAPZB, CATSPER1, CBX5, CCAR2, CCDC88C, CD4, CDC27, CDC42, CDC45, CDIPT, CDK5RAP3, CDK6, CEACAM5, CELF4, CELSR3, CENPT, CFLAR, CHRNA3, CHRNA4, CLASP1, CLU, CNGB1, CNTN1, COMT, COX10, COX7B2, CP, CPS1, CREBBP, CRHBP, CROCC, CRY2, CS, CSF3, CSK, CTNNA2, CUL7, CYBA, DCN, DDX27, DISC1, DLL4, DMRT3, DNAH1, DNM2, DPEP1, DSG2, DVL2, EED, EHD2, EHD3, ELL, EP300, ERP44, ETV1, EXOSC5, FAS, FKBP9, FMO1, FYN, GABARAPL2, GABRA1, GABRA6, GAL, GCKR, GHRHR, GLI3, GLRX2, GOPC, GRIA1, GSDMD, HAUS2, HDAC7, HGF, HIPK2, HNRNPC, HOXA5, HSPD1, HYDIN, IARS2, IFNA6, IFT27, IFT57, IL12RB1, INPP5A, ITCH, ITGA2B, ITIH1, IYD, JAK2, JMJD6, KARS1, KCNB1, KDM3A, KDM7A, KIF15, KIF21B, KLHL22, KMT2A, KXD1, LDLR, LGMN, LMF1, LMO3, LRRC8D, MAGI3, MAP2, MAPK1, MAPK8IP1, MAPK8IP2, MARK2, MAU2, MAVS, MDH1, MGST1, MOCOS, MOV10L1, MRPL18, MRTO4, MSI1, MYOM2, NCK2, NCOA5, NEK9, NFIX, NFYC, NME7, NME9, NOD1, NOP14, NOS2, NR1H3, NRBP1, OSBPL7, OTUB1, P2RX7, PAFAH1B1, PARD6A, PAX6, PDCD10, PDK4, PEX3, PGM1, PHLPP2, PI3, PIAS4, PITX3, PIWIL1, PKN2, PNKP, POGZ, POLDIP3, POP4, PPARGC1A, PPM1F, PPP1R9B, PRKACA, PSD, PSEN1, PSMA4, PTPN6, RAB21, RAB27B, RAD50, RAD51, RALA, RALBP1, RASGRF1, RBBP5, RBL1, RC3H1, RELA, RHOA, RNF7, ROCK1, RPS6KA2, RTN4R, SCARB1, SCFD1, SEC61A1, SEMG1, SF3B2, SGCE, SGSM3, SIRT4, SLA2, SLC24A1, SLC25A13, SLC25A17, SLC26A4, SLC35H1, SLC4A11, SMARCD1, SMC3, SMG6, SMPD3, SMURF1, SNAI2, SOX8, SPACA7, SRPK2, SRRT, STAU1, SUGP1, SULT2B1, SYT13, SYT7, TACR2, TAS2R10, TBXA2R, TCN2, TFB1M, TMEM33, TNIP3, TNRC6A, TP53, TP63, TP73, TSPO, TXK, TYRO3, UCP1, USE1, VIM, VPS4A, WHRN, WNK1, ZBTB7B, ZDHHC8, ZPBP2

Column: NIHMS1554664-supplement-Sup_DataSet_4.xlsx-GO_BD_AB-Unnamed_13
Genes (276): AARS1, ABCA7, ACOD1, ADCY2, ADIPOR2, AGO1, AGO3, AGO4, AGRP, AK1, AK3, ALDH5A1, ALKBH1, ALMS1, ANK1, APOA5, APOBEC3F, APOE, AQP1, AQP5, ATAD2B, ATP1A2, ATP9A, BAG5, BAIAP2L1, BAZ2A, BBS1, BLOC1S2, BMAL1, BRAF, CACNA1D, CALCRL, CAMK2B, CAMSAP3, CAPG, CAPN1, CAPN3, CBFA2T3, CCNB1, CD59, CDC42, CDC7, CDH1, CDIP1, CDKL3, CDON, CEACAM1, CELSR3, CHDH, CHRNE, CLU, CNTN1, CRY1, CSF3, CSK, CTCF, CTSF, CUL3, CX3CL1, CYBA, DAPK2, DCST1, DDHD2, DEPDC1, DEPDC5, DNM2, DPCD, DPEP1, DRD4, DUSP22, EEF1A2, EHD2, EHD3, ENDOU, ERBIN, ERCC8, ERLIN1, ESR1, ETV1, EZH2, F7, FAR2, FBXW7, FEN1, FLT1, FOXO3, FSTL4, FTO, FYN, GABRB1, GCK, GCLM, GNRH1, GRIN2A, GSK3B, GTPBP1, HACE1, HAPLN4, HIF1A, HNF4A, HNRNPC, HOXA5, HPS1, HRH3, HSD17B6, HSPA5, HSPE1, HYAL2, IARS2, IDI1, IFT52, INCENP, INPP4A, IP6K2, IQCF1, IRF3, IRF4, ITGA6, ITGAL, ITPKA, JAK2, JARID2, JPH2, KCNB1, KCNS3, KCTD9, KDM3B, KDM5A, KIF14, KIF17, KIF21B, KMT2A, KNL1, LRCH4, LRRC7, LRRFIP1, MAP2K5, MAPK1, MAPK3, MED1, MEF2A, METTL22, MLH1, MRPS27, MSI2, MTFR1, MYL9, MYOC, NCAPG, NDUFS1, NEDD4, NEDD4L, NEK4, NFATC1, NFATC4, NME1-NME2, NME9, NOX4, NPR3, NR2E1, NRP1, NSF, NTSR1, NUAK1, NUP98, OSBPL3, OTUB1, PACSIN2, PAF1, PAX6, PDK2, PGLYRP4, PIAS1, PIGH, PIK3IP1, PKM, PKP2, PLA2G15, PLEKHA8, POP4, PPARGC1A, PPM1F, PPP1R12A, PPP2R5B, PPP5C, PREX2, PRKAR2B, PRKCH, PRKCZ, PSME4, PTGDS, PTPRE, PUS7, RAB3D, RANBP9, RANGAP1, RAP2A, RC3H2, RELA, REV3L, REXO1, RGS9, RHOA, RIF1, RIMS1, RNASEL, RNF4, RPL19, RPS16, RTN4, SARS1, SCFD1, SEC24A, SELE, SERPINB3, SF3A1, SF3A2, SF3B1, SFRP4, SH3BP2, SHH, SLC22A2, SLC22A6, SLC26A3, SLC26A4, SLC4A8, SMAD7, SMG6, SNAP23, SNTG1, SOX8, SPAG4, SPAST, SPINT4, SPIRE2, SREBF1, SSBP1, STAM, SUFU, SYPL1, SYT7, TAC1, TACC3, TAS2R7, TBC1D22B, TBXA2R, TFPI, TLR3, TMEM161A, TMSB10, TNR, TP73, TRIM28, TRIM32, TRIM63, TRIP11, TTBK2, TYMP, UBE2E3, UBE2K, UBR2, UCKL1, UQCRH, USB1, USP13, VAMP3, VPS41, WBP11, WDFY1, WDR77, WHRN, XPNPEP1, YBX3, YWHAZ, ZNF205, ZNF207

Column: NIHMS1554664-supplement-Sup_DataSet_4.xlsx-GO_BD_AB-Unnamed_14
Genes (268): AARS1, AASS, ABL1, ACSS2, ACTN2, ADAMTS13, ADAR, ADCYAP1R1, AGO1, AGO3, AGPS, AIFM2, AKAP6, AKR1B1, ALDH3A2, APOA5, APOC3, APOE, AQP7, ARHGAP44, ASH2L, ATP1A2, BABAM2, BCAS2, BEST2, BMAL1, BTBD1, CACTIN, CAMSAP2, CAPZB, CATSPER1, CCDC88C, CCL2, CCL22, CCL26, CD59, CDC34, CDC45, CEACAM1, CENPT, CHMP4B, CHRNA3, CHRNA4, CLU, CNR1, COBL, COMT, CORO1A, COX8A, CTDP1, CTNNA1, CTNS, CTPS1, CTSC, CX3CL1, CYP46A1, DDHD2, DDT, DDX11, DDX46, DHX9, DNAH5, DNAJC25, DNM2, DNMT3A, DNMT3B, EARS2, EFHC1, EIF4B, ELOVL5, ELP1, ENDOU, EP300, EPS15, ERCC1, ERI1, EXOSC5, EYA2, EZR, F11, F7, FABP9, FH, FKBP2, FKBP4, FOXO3, FRK, FYN, GABRA1, GATB, GBP1, GGA1, GHRH, GIPR, GLI2, GLI3, GLRB, GMNN, GNAI3, GNAS, GNB5, GPNMB, GRM2, GSK3B, GSS, HAAO, HERPUD1, HGF, HIF1A, HIPK2, HNF1A, HPS5, HSPA5, HSPD1, HYAL2, IFT46, IFT52, IFT57, IGF1R, IL2, ILF3, IMPA1, INPP5K, IPO5, ITCH, ITGA3, JKAMP, KAT6A, KCNA2, KCNC1, KCNG1, KCNQ1, KCTD13, KCTD17, KDM2B, KEAP1, KIF15, KITLG, KLC1, KLC2, KMT2D, L3MBTL2, LPIN1, LRRC7, LUC7L, LYG2, MAGI3, MAP2K1, MAP4, MAPK14, MARK4, MED1, MED24, MED25, MICALL2, MLH1, MSH2, MVP, MYOC, MYOM1, NAA40, NCAPD2, NCDN, NDFIP2, NEK6, NFAT5, NFKBIA, NME1, NME3, NME5, NOS2, NR1H2, NSUN4, NTSR1, NUP107, OXT, PAX5, PAX6, PDE4A, PELI3, PER1, PGM5, PHPT1, PHRF1, PIGU, PIN1, PIWIL4, PKD1, PKM, PLA2G4C, POLR2F, POR, PPARG, PPARGC1A, PPP1R9B, PPP2R3A, PPP2R5A, PPP5C, PRKCZ, PRPF6, PSMD3, PSME4, PTGER3, PTK2B, PTPRN, RAB27B, RAB3A, RAB3GAP1, RABEP1, RALB, RBM11, RBM4B, RELA, RHOA, RNF19A, RNF6, RPGRIP1L, RPS19, RRAGD, RTN4R, RWDD3, SAMHD1, SCAP, SCIN, SEMA3G, SEMG2, SERPINB3, SETX, SEZ6L, SLC26A3, SLC26A8, SLC48A1, SLC4A11, SLC4A9, SLC5A7, SMARCA4, SMARCE1, SMURF1, SNRPD3, SNW1, SORBS1, SPRED1, SREBF1, STN1, SUPT6H, SYT1, SYT7, TAS2R9, TENT4A, TFAP2B, THRA, TLR9, TNNI1, TP73, TRIM24, TRPV4, TTBK2, UBA6, UCKL1, USH1C, VCL, VDR, WFDC2, WFDC8, WIZ, WRAP53, YWHAE, ZBTB7B

Column: NIHMS1554664-supplement-Sup_DataSet_4.xlsx-GO_BD_AB-Unnamed_15
Genes (254): ACADVL, ACO2, ACOD1, ACTR2, ADORA2A, ADSS2, AIFM2, AKAP8L, AKAP9, AKR7A2, ALKBH5, AMT, AP1B1, APOA1, APOA2, APOC3, APOE, APOH, AQP1, AQP3, ARHGAP44, ATP1A2, ATP2A2, ATP6V0A1, ATXN3, ATXN7L3, BAG4, BBS7, BCL2L12, BCL6, BRCA1, CACNA1H, CACNA1S, CACNA2D2, CAD, CAMK2B, CBL, CCP110, CD4, CDON, CELSR3, CHFR, CHKA, CHMP4B, CNIH2, CNOT3, COLEC12, CRLF1, CTCF, CTCFL, CTNS, CUL3, CYBA, CYTH3, DDX20, DHX30, DLL4, DNAJC10, DSP, DTNBP1, DUOX1, DYDC2, EARS2, EIF4A1, ELF1, ELP1, EZR, F7, FAM13B, FBL, FUS, FYN, GLI3, GLRX2, GLTP, GMNN, GNAI2, GNAS, GNL3, GOLGA5, GPRC5A, GPSM2, GRIK5, GSDMD, GSK3B, GSS, H3C13, HAGH, HCRTR1, HDAC1, HDAC4, HELZ2, HERC1, HERPUD1, HGF, HIRA, HNF4A, HOMER1, HRH3, IFT57, IFT81, IGF1, IL2, ITCH, ITIH3, ITPKC, JPH1, KANSL3, KAT2B, KCNG1, KCNG2, KCNQ1, KIF1B, KIF3A, KLC4, KLHL22, KRR1, LRP8, LUC7L3, MAP1S, MAP2, MAPK1, MAPK14, MAVS, MLXIPL, MTMR2, MTTP, MUSTN1, MYO1G, MYOM2, NCOA6, NDUFS1, NEIL3, NFATC4, NISCH, NME1, NME2, NME3, NME4, NME6, NOTCH3, NRDC, NRP1, NRXN3, NSF, PAFAH1B1, PARP10, PAX6, PDGFB, PDK4, PGLYRP1, PHLPP2, PID1, PIK3C2A, PIK3CB, PLAUR, PLCG1, POLDIP3, POU1F1, PPARGC1A, PPM1A, PPP1R9B, PPP2R2C, PREX1, PRKCA, PRKCZ, PROM1, PRPF3, PRSS8, PSEN1, PTPRN, PUS7, RAB34, RAB3GAP1, RAB3GAP2, RAD50, RANBP9, RAPGEF2, RB1CC1, RBBP8, RBM4, RBX1, RDH11, RELA, RGS4, RHOA, RNASE1, RNF8, RP1, RPP30, RPS19, RTN4, SAA2, SARS2, SART3, SDCCAG8, SEC61A2, SEMG1, SGCB, SIK1, SIRT1, SIRT4, SLC22A7, SLC24A1, SLC25A19, SLC25A24, SLC26A4, SLC26A8, SLC27A5, SLC38A7, SLC44A2, SLC4A9, SMAP1, SMARCA4, SMC4, SNU13, SNX3, SPAG9, SPAST, STAT3, STAU2, STX12, STYK1, SUPT16H, TAF4, TAS2R3, TBC1D22B, TBXA2R, TDG, TDRD9, TET2, TFDP2, THRA, TIMP2, TMED2, TNPO1, TNRC6B, TOM1L1, TRIB2, TRIP4, TSNAXIP1, TUT4, UBR5, UQCR10, UTP20, UTP25, VAMP3, VCL, WDR73, WNK1, YWHAE, ZAP70, ZC3H14, ZDHHC2

Column: NIHMS1554664-supplement-Sup_DataSet_4.xlsx-GO_BD_AB-Unnamed_16
Genes (254): ABCC9, ABCG1, ABL1, ACAA1, ACACB, ACADVL, ACAT2, ACVR2A, ADIPOR2, ADSS2, AGO1, AGO3, AGT, AK1, AKR7A2, ALKBH1, ALKBH2, ANKRD13C, ANLN, AP3B2, APOA2, APOBEC3B, AQP2, ARHGAP31, ATL2, ATP1B3, ATP9A, AVP, AXIN1, BCAS4, BCHE, BHMT, BRAF, BRD4, BRD8, BYSL, CAD, CALM2, CBFA2T3, CCL24, CCNB2, CD4, CDC73, CDH1, CDKL3, CELF4, CELSR3, CHRNE, CNIH1, COLEC12, CPS1, CRH, CTNNA2, CTNNBL1, DAG1, DBH, DCN, DCUN1D1, DDX11, DDX23, DGUOK, DHODH, DHX29, DHX8, DNAJC17, DSG2, DUOX2, EDN2, EHD3, EIF2AK2, ELL3, EP300, EPS15, ERGIC2, ERI1, ESCO2, EXOC5, EZH2, F7, GAL, GARS1, GCH1, GLI2, GLI3, GNA15, GNB1, GNMT, GOPC, GPC1, GRIN2A, GSTO2, H3-3B, HAS3, HBEGF, HCST, HDAC5, HGF, HIF1A, HSPA5, HSPA9, HYAL2, IMPDH1, ISL1, ITGA4, JARID2, KCNA1, KCNG1, KCTD13, KIF16B, KIF2B, KLC4, KLHL20, KMO, LAMA4, LDLR, LGALS3, LRP2, LZTS1, MALT1, MAN2B2, MAP2K5, MAP4, MAPK3, MAPK8IP2, MAPKAPK5, MARK2, MRPS7, MTCL2, MTMR2, MTOR, MYL2, MYO16, NCDN, NCK1, NCOA2, NEK4, NES, NGFR, NLK, NME2, NME9, NOX4, NR1H2, NR1H4, NTN1, NTSR1, NUAK1, NUP153, OASL, OGDH, OPN4, P2RX7, PAF1, PAFAH1B1, PARD6A, PER1, PEX16, PHF13, PHF5A, PHPT1, PI3, PICK1, PIGK, PIGL, PIN1, PKD1, PLEKHG6, PLEKHO1, PNN, POLR2F, POMC, PPP5C, PRKCZ, PRMT7, PSEN1, PSMC5, PTBP1, PTCD1, PYCARD, RAB35, RAB5B, RANGAP1, RASGRP2, RBSN, RFTN2, RIPK2, RNASEL, RNF185, RPLP0, RRAGD, RTN4R, RYR1, SAA4, SARS2, SCAP, SCNN1A, SCTR, SEC23A, SERPINI1, SETD1A, SETD1B, SLC17A7, SLC24A4, SLC25A17, SLC26A3, SLC44A2, SLC4A10, SLC4A7, SLC4A9, SMARCA4, SMARCD3, SNAI2, SNTB2, SPTBN5, SRSF9, SSX2IP, STK16, STXBP2, SYNDIG1, SYT1, SYT13, SYT4, TAS2R4, TCOF1, TDP2, TERF2, TFAP2B, TJP1, TNFAIP1, TNRC6A, TP73, TRAPPC3, TRIM28, TRIM37, TSEN2, TTBK2, TTC21B, TUBG2, TULP1, UBA6, UBE2K, UBE2R2, UPF1, USP2, WNK1, YWHAE, YY1, ZBTB16, ZFP36, ZMYND8, ZNF207, ZNF304, ZNF804A, ZRANB3

Column: NIHMS1554664-supplement-Sup_DataSet_4.xlsx-GO_BD_AB-Unnamed_17
Genes (244): AANAT, ABCB4, ADORA2A, AGO1, AHCTF1, AIMP2, ALKBH6, ANP32B, APBA2, APOA1, APOA2, APOB, APOBEC3H, AQP1, ARL3, ARL4A, ASPH, ASPM, ATP11B, ATP1B1, ATP6V1H, ATXN1, BBS7, BLOC1S6, BMAL1, BRCA1, BRD1, CAPG, CARM1, CAV1, CBFA2T3, CCNT2, CDH10, CDKN2D, CENPQ, CEP68, CGN, CHMP2A, CHRNA3, CNN2, CNTN1, CREB3L3, CUL7, CWH43, CXXC1, CYP1A1, DAB2IP, DBR1, DCLK3, DCN, DCPS, DDX10, DEPDC1B, DNAJC5, DNM1, DNM2, DNMT3L, EGR2, EHD2, EML1, EMX1, ERBB3, ERP29, EXOSC3, EYA1, EZH2, FAF1, FAP, FAS, FBP1, FBXO5, FERMT2, FOXO3, FUZ, GAB2, GABRA4, GAL, GALNT3, GARS1, GGT7, GLRX2, GOPC, GRAP, GRIN2B, GSK3B, GSTO2, GSTP1, GUCA1A, GYS1, HEBP2, HOMER3, HTR1B, HYAL2, IDH1, IDH3B, IFT22, IFT88, IGF1, IGFBP5, IL12RB1, ISL1, ITGA6, KAT6A, KCNQ2, KDM3B, KDM4C, KIF15, KIF17, KIF1B, KIF20A, KLHL2, KLHL24, KRI1, KRT19, LCAT, LRCH4, LUC7L2, MACF1, MAP2, MAPK1, MAPK8IP2, MAPK8IP3, MBD2, MDH1, ME1, MEF2A, MEF2C, MGST2, MIOX, MKS1, MLXIPL, MPPE1, MSH3, MYL12A, MYOT, NCAPH, NCOA6, NEURL1, NFE2, NME5, NOS2, NR1H2, OTULIN, OXT, PAX2, PCBP4, PDGFC, PHC1, PI4K2B, PIAS1, PIK3R2, PKP2, POLA2, POR, PPARG, PPP1R12A, PPP1R16B, PRIMA1, PRKACG, PRKCB, PRKCD, PRKCZ, PRPF38A, PRPF6, PRPH2, PTPN22, PTPRT, PXMP4, RAB11A, RAB27B, RAB32, RANBP9, RAPGEF3, RC3H1, REEP2, RELA, RFFL, RIPK1, RIPK2, RNASEL, RNF216, RNF8, RORA, RPH3A, RPP14, RTF1, RTN4R, SCN1B, SCT, SDHA, SEMA3G, SEMG2, SERPINE1, SH3GLB1, SH3RF2, SLC1A1, SLC22A14, SLC22A7, SLC38A7, SLC44A5, SLC4A8, SLC5A7, SMAD7, SMG6, SNAP25, SNRNP70, SNW1, SORT1, SPAG9, SPEF1, STX1B, SUFU, SYNE2, SYT4, TAF6, TAS2R5, TBC1D30, TERF2, TFAP2B, TFF1, TIA1, TJP2, TLR3, TNFAIP3, TNK2, TNR, TNRC6B, TRAPPC6A, TRIB2, TRPV4, TXLNA, TXNL1, TYR, UBTF, UCKL1, UGGT2, USP6NL, UTP25, VTI1B, WFDC12, WIPI1, ZAP70, ZBTB16, ZNF93

Column: NIHMS1554664-supplement-Sup_DataSet_4.xlsx-GO_BD_AB-Unnamed_18
Genes (240): ABCC9, ACADM, ACHE, ACVR2A, ADCY2, AKR1B1, AKT2, APBA1, APOA2, APOBEC3H, ARFGEF1, ASCC2, ATP11A, ATP12A, ATP1A2, ATP2B4, ATP2C2, ATP6V0A1, AZIN2, BBS7, BCL2L12, BIRC5, BLOC1S1, BMAL1, BPIFB1, BRCA1, BRD7, CA6, CAMK2B, CASQ2, CCAR2, CD4, CD59, CDC42, CDH3, CDK5RAP3, CELF1, CHMP1A, CNOT12, CNOT2, COPZ1, CREB3, CRH, CTCF, CTDP1, CTNNA1, CTNS, CYBA, CYP1A2, CYP2W1, DBN1, DCDC2, DCT, DDX18, DIRAS3, DLG4, DNAH1, DNM2, DPY30, ECT2, ELOVL1, EML1, ENDOU, ESRP2, EVX1, FASLG, FAT1, FBH1, FGFR1, FHOD1, FMO4, FTO, FYN, GCN1, GGT5, GHRHR, GLDC, GNAT1, GOLPH3, GRIN3B, H3C13, HDAC5, HEATR1, HSPA5, HSPB1, HSPD1, HSPH1, IFT172, IFT46, IGF1, IGF1R, INSRR, INTS2, ITGAV, ITPK1, KCNC1, KCTD10, KDM3B, KIF26A, KITLG, KLC2, KNL1, KRAS, LCAT, LGMN, LMAN1, LSG1, LYZ, LZTS1, MAML3, MAP1LC3A, MAPRE1, MARK2, MC3R, MDK, MECOM, MED1, MKS1, MLXIPL, MPPE1, MRE11, MTERF3, MYBL1, MYH1, MYH15, MYLK, NDEL1, NECAB2, NME1, NMT1, NOD1, NOP53, NOS1, NPC2, NR1H4, NSF, NUP205, OBSL1, OPRM1, OSBPL7, PABPC4, PAX7, PCSK6, PEX11G, PIAS2, PIEZO1, PKLR, PLEKHG6, PMEPA1, PML, POP5, PPARG, PPP1R9B, PREX2, PRKCB, PRKCD, PRKCH, PRMT2, PRODH, PSME1, PTGES3L-AARSD1, PTPRJ, RAB11FIP2, RAB38, RAD50, REEP2, RGCC, RHOQ, RIMS4, RIPK3, RNASE1, RNF6, RPH3A, RPP30, RRN3, RTN3, RTN4R, RUNX1T1, RYR3, SAA1, SAXO6, SCARB1, SCD, SEC23A, SELE, SELENOK, SEMA3G, SEMG1, SERPINC1, SETD6, SEZ6, SF3B1, SH3RF2, SIRT1, SIX3, SKIC8, SLC17A7, SLC18A1, SLC22A11, SLC32A1, SLC3A2, SLC44A3, SLC4A10, SLC4A8, SNAI2, SNAP23, SNRNP70, SNTB1, SPI1, SSH1, STAT3, STX5, SUB1, SUPT16H, SYNCRIP, SYT4, SYTL2, TACC3, TF, TFAM, TFDP2, TGFBR1, TM7SF3, TM9SF4, TNFRSF9, TNRC6B, TPT1, TRAFD1, TRMT9B, TSG101, TSPAN17, TTC19, UNG, VCL, VRK1, WBP11, WFDC5, YWHAE, YWHAQ, ZC3H7B
